Paper: PMC3501259
Gene lists read by software from the paper's tables and supplementary files (Rummagene). Names were converted to human gene symbols, whatever the organism studied; row order is not kept.

Column: NIHMS405892-supplement-1.pdf-0-Gene
Caption: (ARNSHI) locus (DFNB48) segregating in five families.1,2 Subsequently, we identified 52 additional DFNB48 families (**Supplementary Figs. 1**)
Genes (13): CIB2, GIPC3, GJB2, HGF, ILDR1, MYO15A, MYO6, OTOF, RDX, SLC26A4, TMC1, TPRN, TRIOBP

Column: NIHMS405892-supplement-1.pdf-0-Locus
Caption: (ARNSHI) locus (DFNB48) segregating in five families.1,2 Subsequently, we identified 52 additional DFNB48 families (**Supplementary Figs. 1**)
Genes (11): GIPC3, GJB2, HGF, ILDR1, MARVELD2, MYO15A, MYO6, OTOF, RDX, TPRN, TRIOBP
